Paper: PMC9583923
Source: Rummagene, which extracts columns of genes from supplementary tables. Genes are given as human symbols even where the study used another organism, and not in the table's order.

Column: fimmu-13-985781.nxml--Symbol
Caption: ANGPT2, CD4, G6PD, SERPINE1, and TNNI3 was developed through multivariate Cox regression analysis ( **Table 2**)  Multivariate Cox proportional hazards regression modelALPLANGPT2CD4G6PDSERPINE1TNNI3
Genes (6): ALPL, ANGPT2, CD4, G6PD, SERPINE1, TNNI3
